Paper: PMC13662572
Source: Rummagene, which extracts columns of genes from supplementary tables. Genes are given as human symbols even where the study used another organism, and not in the table's order.

Column: v1.xml-Table_2-Uniprot_ID
Genes (28): ADAMTSL1, ADIPOQ, APOB, ASGR1, ATG7, B4GALT6, CCL18, CD2, CNTN1, CP, GAPDH, LRRC32, NCAM1, NCAN, NEGR1, NOTCH1, NPW, NXPH1, PLBD1, PTK7, RECQL, S100A4, SELE, SEZ6L, TCN1, THBS2, UBE2G2, USP14

Column: FO-OLF-D6FO04204J-s002.pdf-0-Entrez_gene
Genes (15): ATG7, B4GALT6, CADM2, CDH17, CYRIB, EGFLAM, GLRX3, MIMS1, NCAN, NEGR1, OPCML, RECQL, RHOG, S100A4, SEMA4A

Column: FO-OLF-D6FO04204J-s002.pdf-1-DCUN1D1
Genes (17): APOB, ARL15, BCAM, CCL18, CFI, CNTN1, CNTN4, COL3A1, CP, IGFBP1, MRC2, NTRK3, SERPINE1, SEZ6L, TCN1, THBS2, USP14

Column: FO-OLF-D6FO04204J-s002.pdf-2-SELE
Genes (16): ADIPOQ, ASGR1, BAGE3, EHMT2, F9, FGFR1, GAPDH, GPC3, INHBC, KYNU, MMP2, NAMPT, NCAM1, NOTCH1, NXPH1, PLBD1

Column: FO-OLF-D6FO04204J-s002.pdf-3-FBLN1
Genes (13): ANGPTL1, ATP1B2, CD2, CYB5R3, ENTPD6, IGLON5, LRRC32, NCAM2, NPTN, NTM, PLOD2, SMIM9, SULF2

Column: FO-OLF-D6FO04204J-s002.pdf-4-UBE2G2
Genes (5): DSG2, NPW, PTK7, SERPINF1, VAV3

Column: FO-OLF-D6FO04204J-s002.pdf-6-Unnamed_1
Genes (16): ADIPOQ, B4GALT6, CCL18, CFI, CNTN4, DCUN1D1, IGFBP1, NEGR1, NTRK3, OPCML, RHOG, SERPINE1, SEZ6L, TCN1, THBS2, USP14

Column: FO-OLF-D6FO04204J-s002.pdf-7-NCAM1
Genes (17): BAGE3, CD2, CYB5R3, ENTPD6, FGFR1, GPC3, IGLON5, INHBC, LRRC32, NOTCH1, NPTN, NTM, NXPH1, PLBD1, PLOD2, SMIM9, SULF2

Column: FO-OLF-D6FO04204J-s002.pdf-8-SERPINF1
Genes (17): ADAMTSL1, ANGPTL1, ARL15, ASGR1, ATG7, CADM2, CNTN1, DSG2, EGFLAM, EHMT2, F9, HLA-DRB3, MIMS1, NPW, RECQL, S100A4, VAV3

Column: FO-OLF-D6FO04204J-s002.pdf-9-NCAM2
Genes (18): APOB, ATP1B2, BCAM, CDH17, COL3A1, CP, FBLN1, GAPDH, GLRX3, KYNU, MMP2, MRC2, NAMPT, NCAN, PTK7, SELE, SEMA4A, UBE2G2

Column: FO-OLF-D6FO04204J-s002.pdf-10-Entrez_gene
Genes (22): ADIPOQ, B4GALT6, CADM2, CCL18, CNTN1, CNTN4, CP, DCUN1D1, F9, GPC3, KYNU, NCAM1, NCAN, NEGR1, NTRK3, RECQL, SELE, SERPINE1, SEZ6L, TCN1, THBS2, USP14

Column: FO-OLF-D6FO04204J-s002.pdf-11-NOTCH1
Genes (16): ASGR1, ATP1B2, B4GALT6, CYB5R3, DSG2, EHMT2, F9, FBLN1, FGFR1, IGLON5, INHBC, NCAM2, PLOD2, PTK7, SERPINF1, UBE2G2

Column: FO-OLF-D6FO04204J-s002.pdf-12-P20061
Genes (24): ASGR1, CCL18, CNTN1, CNTN4, CYB5R3, EHMT2, F9, FBLN1, GAPDH, GPC3, IGLON5, INHBC, KYNU, NCAM1, NCAM2, NOTCH1, NTM, NTRK3, NXPH1, PLBD1, PLOD2, SELE, SERPINE1, THBS2

Column: FO-OLF-D6FO04204J-s002.pdf-14-Entrez_gene_symbol; FO-OLF-D6FO04204J-s002.pdf-16-Entrez_gene_symbol
Genes (9): ASGR1, CNTN1, NCAM1, NCAN, NOTCH1, PTK7, SEZ6L, TCN1, THBS2

Column: FO-OLF-D6FO04204J-s002.pdf-15-Q13308; FO-OLF-D6FO04204J-s002.pdf-20-Q9BYH1; FO-OLF-D6FO04204J-s002.pdf-31-UniProt_ID
Genes (8): CNTN1, NCAM1, NCAN, NOTCH1, PTK7, SEZ6L, TCN1, THBS2

Column: FO-OLF-D6FO04204J-s002.pdf-17-Entrez_gene; FO-OLF-D6FO04204J-s002.pdf-30-Entrez_gene
Genes (17): ASGR1, B4GALT6, CCL18, CNTN1, GAPDH, NCAM1, NCAN, NEGR1, NOTCH1, NPW, NXPH1, PLBD1, PTK7, RECQL, SEZ6L, TCN1, THBS2

Column: FO-OLF-D6FO04204J-s002.pdf-22-Q13308
Genes (14): ASGR1, B4GALT6, CCL18, CNTN1, GAPDH, NCAM1, NCAN, NEGR1, NOTCH1, NXPH1, PLBD1, RECQL, SEZ6L, TCN1

Column: FO-OLF-D6FO04204J-s002.pdf-23-Q13308
Genes (9): ASGR1, CNTN1, NCAM1, NCAN, NEGR1, NOTCH1, PLBD1, RECQL, SEZ6L

Column: FO-OLF-D6FO04204J-s002.pdf-24-P55774
Genes (6): B4GALT6, GAPDH, NPW, NXPH1, PTK7, TCN1

Column: FO-OLF-D6FO04204J-s002.pdf-25-Entrez_gene
Genes (14): ATG7, B4GALT6, CDH17, EGFLAM, GLRX3, GUSB, MIMS1, MXRA8, NCAN, NEGR1, OPCML, RECQL, RHOG, S100A4

Column: FO-OLF-D6FO04204J-s002.pdf-26-CADM2
Genes (16): ADH6, APOB, ARL15, CFI, CNTN1, COL3A1, CP, DCUN1D1, IGFBP1, MRC2, NTRK3, PRPSAP2, SERPINE1, SEZ6L, TCN1, USP14

Column: FO-OLF-D6FO04204J-s002.pdf-27-CCL18
Genes (17): ACP5, ADIPOQ, ASGR1, CNTN4, F9, GAPDH, GPC3, INS, KYNU, MMP2, NAMPT, NCAM1, NOTCH1, NXPH1, SELE, STC1, THBS2

Column: FO-OLF-D6FO04204J-s002.pdf-28-FGFR1
Genes (15): ATP1B2, CD2, CRHBP, CYB5R3, EHMT2, FBLN1, H6PD, HLA-DRB3, IGLON5, INHBC, NCAM2, NPTN, PCDH8, PLBD1, PLOD2

Column: FO-OLF-D6FO04204J-s002.pdf-29-LRRC32
Genes (12): ANGPTL1, CLN5, DSG2, ENTPD6, IGDCC4, NPW, NTM, SERPINF1, SMIM9, SULF2, UBE2G2, VAV3
